Paper: PMC10925331
Gene lists read by software from the paper's tables and supplementary files (Rummagene). Names were converted to human gene symbols, whatever the organism studied; row order is not kept.

Column: media-2.xlsx-DMP-gene
Genes (127): GLP2R, CIT, ATXN2, CCDC59, RBFOX3, IGSF21, TRAF5, YDJC, RASSF4, AP2A2, HNRNPF, EFS, MAP6D1, MAD1L1, RASGEF1C, EPN2, AGPAT2, KCNH1, GBX1, PWWP2B, CHFR, MACROH2A1, SLC45A4, DEF8, CPVL, SCARA5, PSKH1, YWHAQ, SMARCA4, TBC1D22A, GABRB2, GSK3B, POU2F2, COL27A1, LRBA, DEFA4, MOCS2, EXOSC10, WRAP73, MAP3K14, NPC1L1, DCAF11, ADCY9, ITPR2, MADD, PKD1L2, GAREM1, LGR4, RPH3A, DGCR2, MAP2, JMJD1C, CDH4, RALGAPB, ADGRB1, TRAK2, BRDT, RLIG1, SLC29A1, PCBD2, AXIN1, TBCD, CDC42EP3, RPTOR, CHRNA4, RNF216, PHYKPL, JAKMIP1, NECAB2, ANGPTL2, DZANK1, KCNQ1, PCDHGB5, MRPL58, TOP3A, IPO9, RARG, RFC2, GGT7, NT5C, DTYMK, PANK4, MCM2, GLIS1, RPIA, GET4, TCAIM, PLEKHH3, SERPING1, PLA2G3, KYAT1, PKM, RALYL, HEXIM2, AMN1, MRPL18, YPEL5, CFLAR, PHTF2, NFASC, RTF1, RBM28, FOXB1, SGCD, GCLM, GALNT9, CFAP161, LRRC27, C1orf198, LAMB2, GYG1, H3C8, TBCE, PCDH1, DYNC1H1, SLC35F4, PDE4A, FN3K, SYNDIG1, ANGPTL5, SLIT3, ALDH1A3, ABLIM1, MREG, MATK, PRKG1, POU6F2

Column: media-2.xlsx-DMR-gene
Genes (32): CDH4, TRIM68, CIT, RBFOX3, KCNQ1, SHANK2, CFAP210, ABLIM1, ECSIT, APOC3, CHFR, GBX1, RARG, RPTOR, CDC42EP3, MAP3K14, PLA2G3, MCM2, ACSS2, MRPL18, ZNRF4, C1orf198, PHTF2, FN3K, DEF8, AMZ1, PLEKHH3, TOP3A, RLIG1, MED6, JMJD1C, FMNL3

Column: media-4.csv--Gene
Genes (40): ABLIM1, ACSS2, FN3K, RPTOR, CDC42EP3, DCAF11, PMF1-BGLAP, CFAP210, TRIM68, NRL, SHANK2, CIT, ECSIT, PHTF2, SPEG, FMNL3, MAP3K14, CHFR, ZNRF4, MED6, JMJD1C, AMZ1, PER3, RBFOX3, RLIG1, CDH4, RARG, DEF8, FAM234A, MRPL18, RASSF4, TOP3A, KCNQ1, PLA2G3, PMF1, MCM2, DEPP1, PLEKHH3, C1orf198, APOC3
